Paper: PMC12584626
Gene lists read by software from the paper's tables and supplementary files (Rummagene). Names were converted to human gene symbols, whatever the organism studied; row order is not kept.

Column: spectrum.02770-24.nxml-TABLE_2-Gene_name
Genes (13): ADM AK4 ANGPTL4 BNIP3 CXCR4 FOXH1 HILPDA HK2 PLAT PLOD2 SLC2A1 STC1 STC2

Column: spectrum.02770-24-s0001.docx-3-Gene_name
Genes (44): ACHE ACP3 ADM AK4 ANGPTL4 ANKRD37 ANKZF1 BCL11B BEND5 BNIP3 CALHM6 CBFA2T3 CCR7 CLEC17A CXCR4 CYSLTR1 FLT1 FOXH1 GPR146 HECW2 HILPDA HK2 KDM3A LAMP3 LOX MYLIP NPIPA7 NUDT7 PDGFB PDK1 PLAT PLOD2 POFUT4 RNF150 SIGLEC11 SLC26A11 SLC2A1 SLC8A1 STC1 STC2 TCAF2 TENT5C TTYH2 ZNF395
